Paper: PMC2924968
Source: Rummagene, which extracts columns of genes from supplementary tables. Genes are given as human symbols even where the study used another organism, and not in the table's order.

Column: 277_2010_Article_959.nxml--Case
Caption: oligoclonal reconstitution, five after CR (as defined by disappearance of the initial paraprotein; Table **4**)  Oligoclonal reconstitution in six myeloma patientsC1C2C3C4C5C6
Genes (5): C5, C4A, C6, C3, C2
